Paper: PMC2949900 (part 1 of 3)
Source: Rummagene, which extracts columns of genes from supplementary tables. Genes are given as human symbols even where the study used another organism, and not in the table's order.

Column: 1471-2105-11-483-S1.XLSX-IV1-Unnamed_1
Caption: Next, we tested the SAM**1**  Additional file 1Top 800 Ranked Genes: Annotation of the top 800 genes for each tissue according to IV1 and SAM1analyses. Fold changes shown are based on overall values across all platforms and samples. Genes not shared by all three platforms are marked as unique  Click here for file
Genes (318): ACADM, GCG, ALDH3A2, BTBD3, TNFRSF12A, TRIB3, GALK1, NAAA, GRAMD2B, FXYD5, GDF15, SLC4A4, HSD11B2, HSD17B11, MAP3K20, NAP1L5, YEATS2, SDHD, ETHE1, SLC22A5, PID1, HRCT1, JAG2, PWWP2A, FTSJ1, MOB3B, ME2, MIER3, CHD4, CYYR1, SPMIP4, ESAM, MFSD12, IKBIP, RNF138, SCUBE2, CAPN2, P2RY1, PAQR5, NUDT9, PPP2R3A, ABHD3, TUBAL3, UGDH, CD177, TEX10, VPS4B, CLIC5, GPD1L, DHRS1, GRINA, IDH3A, FABP1, ADTRP, CALCOCO2, ADH1C, TRAF5, LARP1, RDH5, DDIT4, LATS2, CEACAM1, BMP2, PADI2, COL12A1, ZNF575, KRT20, MYC, MARVELD3, MPPE1, AQP8, ANK3, ADCY9, SGK2, YARS1, PLCL2, SERPINH1, WDR37, AKR1C2, SPTSSA, CNNM2, KBTBD11, SLC6A6, ENDOD1, HSD17B2, SNX30, ETV4, CA2, GNG12, SERPINE2, HMGCL, RIOX1, AGL, TTC27, CHP2, BARD1, NT5DC2, ECH1, EPB41L3, ZZEF1, PMEPA1, KIF21B, DHRS9, KRCC1, TNFRSF6B, LITAF, CES2, FLNB, F2RL1, ENTPD5, LRRC1, ACAT1, MIER1, CHPF, STX12, NR5A2, CRK, TLR3, SRM, EBF1, MTHFD2, NUP62, SRI, GDPD3, ALCAM, SLC36A1, PHLDA1, PLXNA1, CCDC68, PPARGC1A, PDP1, OCEL1, AMPD2, OPN3, PLCE1, PLOD1, LAGE3, CASP7, IMPA1, GATD3, BRIX1, SLC17A4, EXOSC7, SETD7, MMP7, PRDX6, TMEM9B, SLC25A20, STC1, PALS1, WDR74, RERE, GPT, MAOA, PPARD, SMCHD1, BUD23, IL1R2, RETSAT, CNTN4, EDN3, OGFOD1, SULT1A1, PTPRR, CBFB, APOBR, SHANK3, ACVR1C, SLC29A1, NDE1, PLCD3, PCK1, GUCA2A, UTP14A, LDHD, RSPH3, TSPAN7, CXCL8, VWA5A, PLPP1, ASAP3, C1orf198, HPGD, VIPR1, BHLHE40, DIMT1, SUCLG2, DENND2A, PIGZ, ELAPOR2, BEST2, SLC23A1, CACFD1, PDCD4, SELENBP1, RRP1B, TMT1A, MALL, IQGAP2, FUCA1, SLC25A32, INHBA, SLC3A2, CNPY3, SLC23A3, ADGRA3, AP3S2, UGT2A3, NAT2, RXRA, PPM1H, GALNT12, UGP2, CAD, ATP8A1, SULT1A2, PGM1, NR3C2, VILL, PHF20, ABCG2, C1orf115, SMYD5, PHLPP2, SLC9A1, SLC7A5, XPOT, IER3, ATP6V1F, CCND1, ILF3, PAPSS2, CDC25B, AKAP7, C19orf53, CA12, TSTD1, ANO6, PPRC1, LRRC19, CASD1, PRKACB, TDP2, RIOK3, LIMA1, SMPDL3A, KLF4, CA1, LRRFIP2, NXPE4, ARV1, ZDHHC23, RHOJ, GUCA2B, DHDDS, C6orf120, S100A11, CIPC, HIGD1A, EMP1, SH3RF3, KIF13B, ARHGAP44, CCNF, SLC20A2, AGRN, GNA11, STBD1, CPM, ODF2, SMYD3, TRIM27, MXI1, EIF4EBP1, BCAR3, TGIF2, DNAJC2, ARL14, RPS6KA5, NEO1, SLC46A3, ATP23, EIF3B, APPL2, PDE8A, CNNM4, TESC, RUVBL1, BKGD, ANKRD12, FTH1, MRPL17, PCID2, PSEN1, SND1, JOSD1, NOC3L, P2RX4, CD44, ATP11A, SLC41A1, TGFBI, FXYD3, HMGCS2, OSBPL1A, CDK4, INPP5D, SLC26A2, SLC25A34, SVOPL, GTF3A, AKR1B10, PWP1, ACD, MYO1A, IL6R, PTPN21, UGT2B17

Column: 1471-2105-11-483-S1.XLSX-IV1-Unnamed_5
Genes (765): NUP37, PCK2, GNB5, CR2, DUSP9, RINT1, DERL1, BHMT2, ATP1B2, MRGBP, EXOC4, GPD1, ABCA4, GK, ERMP1, ARHGEF10L, NUP107, DCP1B, BRD9, ANPEP, SUCNR1, IDI1, GNL3, LAMA4, RACGAP1, GCAT, PUS1, GPX3, TINAG, ESPN, WDR70, SDHD, AGXT, SLC75A1, MOCS2, ATP1A1, TOR1B, ZMAT3, GTF2E2, HAUS3, WDR41, LSM8, COX20, TEAD4, CCNB1, GADD45A, TMEM132E, ACADSB, TMEM80, SYNE1, CCSAP, CENPM, WDR72, MRPL49, CSDC2, INTS13, NFE2L3, CYP2B6, STK35, ACADM, RNF34, SLC22A8, KIF12, FXYD2, SSTR2, NUAK2, NPHS2, VEPH1, ECHS1, CHRD, RAD23A, OSBP, COLEC11, FKBP11, SLC41A1, ESS2, TMEM11, GATM, SNRPA, CHGB, RAB38, CENPF, VASH1, MCM7, STT3A, PEBP1, NCKAP1L, MUC1, CXCL14, PTGFRN, CYRIB, PPP1R16B, TMEM245, WLS, FIGNL1, MRPL11, CDT1, LCN12, MRPL10, GHITM, GRAMD1A, UPB1, PCDH1, TMEM174, COIL, TRIM24, ACD, SCG5, ZCCHC7, PDGFRA, SLC22A12, MIOX, HIBCH, ENOSF1, ANKLE2, CLMN, NPM1, SLC6A18, ECHDC3, IRX2, COQ6, SEMA4A, ALLC, SLC23A3, PLG, CAMK2D, NPHS1, AFM, MAP4K4, CSK, EPOR, PBLD, TUBAL3, WNK4, APOM, PCK1, UBE2C, PHF21A, MGRN1, NBN, FAM184A, GNPTAB, MAN2B1, CGN, POLR2G, CYP4F2, TMED3, FEN1, THG1L, SOD3, JADE1, TRPM3, SLC22A6, MAP1S, PPP1R1A, CALML3, IRX1, SEMA3B, NOX4, LSP1, ABHD4, NPY5R, LARGE2, PEX3, LGI2, TRAFD1, SLC12A3, THOC6, DAO, SLC5A12, SLC5A2, EGF, MTRFR, PNPLA3, GRAMD1C, SCD5, SLC22A7, PLIN3, RNASEH2B, KDM4B, CENPL, ESRRB, AZGP1, BTN2A2, QDPR, GP2, MACROH2A1, NPR3, DOK1, RAB11FIP5, MTARC2, SLC16A2, TRMT1, SLC16A9, BBS1, PTH1R, GTPBP2, RAB22A, VAV3, DAGLB, C1orf35, HSD11B2, KCNK5, APOBEC3B, F12, DMGDH, INTS2, CSTF1, RAB11FIP3, IL33R, HSPA2, IGSF11, AMZ2, HSD17B8, CRYAA, PPP4C, CADPS2, ECT2, CCN2, NPEPPS, SLC22A13, TMT1A, GPX5, HPN, PGS1, ABCC1, SLC30A1, ATG16L2, GABRA2, HSDL1, PYCARD, HPD, TMEM186, CLDN14, XRCC4, AGXT2, AUH, WDR43, SLC22A11, MAPT, ETAA1, CKLF, H2BC12, CASP9, SLC27A2, NTNG1, TRIM5, THY1, MYO5C, PALB2, PELI2, ACO1, CNNM2, ASAP2, MRGPRF, RBM28, PANK1, PC, C1orf115, SDS, RAD9A, GOT1, ACOX2, PDCD5, VCAN, ETNK2, ACAA2, CYBC1, LRRC19, ALDH18A1, ALYREF, ARSF, ENTPD5, RALYL, DGKD, CASR, SPOCK2, ANK2, WDR54, TEK, ABTB2, TYMS, ST6GAL1, GM2A, NUDT1, AP1M2, HAUS6, CMTM3, CDC20, ATF7IP, MRTO4, RRP1B, DDX41, FUT6, LGR4, UBL4A, CLCN5, RASSF9, DNAAF5, SLC34A1, PTGER1, GLS, BMS1, NSD2, PCCA, CHTF18, TPD52L2, AURKA, PEX7, CKAP2, ADH1C, GRHPR, SFR1, FOLR1, TP53, PRMT2IP, SRPK2, ZNF182, SLC25A20, SLC13A1, FBLN5, FAF2, SLC26A4, DDN, PHYH, SLC38A1, PLOD3, HYAL1, RAB17, PTPRO, ANK3, ADH6, KLHL21, MRM2, NUDT4, FAM110A, SLC7A9, DNAJC19, PIGH, KL, SLC4A4, TREH, DNMT3L, POP7, TRIM9, LRRC2, FABP1, PALM, MYO9B, FOXM1, TCF19, MAB21L4, CEP44, LRRN2, BPHL, COMMD5, RAC2, MON1A, ALDH6A1, CDC42EP2, TPRG1L, TRIP13, CBX3, SLC12A6, PRODH2, ADISSP, RFXANK, CDCA4, TMEM106A, IGSF6, BKGD, CKAP4, F11, VIL1, COL4A3, HDHD3, USP53, ZNF581, NUP205, TIPIN, RNASEH2A, RIN3, PRIM2, ZDHHC6, DNMBP, PTPN4, GABPB2, SGF29, HOOK2, HAUS4, EPHX2, IDH2, MCUB, CCDC59, FMO1, SLC4A9, LIN37, NME1, EXOSC5, TGFBR3, ZGPAT, CANT1, SLC10A2, C12orf43, KCNS3, CCND2, EIF3B, USP3, BLNK, NUP42, HAUS8, AIF1L, HAGH, MST1, MORC2, ASPM, SUSD4, HADH, SUSD2, ARHGEF18, IQGAP2, MPP7, FMO5, COX14, ALDH1L1, SMYD4, XPOT, NSUN5, CA4, ZDHHC2, MCCC1, HMGCS2, DIO1, ZNF558, HRG, UMOD, GLA, ANXA9, ADCK2, TACC3, HSPB6, KCNJ15, GINM1, KIAA0930, CDKN1C, ACSM3, PROM2, DNAJC11, ALAD, GSTM5, DDAH1, MSRA, CRHBP, MYDGF, FANCF, CUBN, PADI2, GIPC2, SPMIP4, MPG, FSCN1, GPNMB, BBOX1, MAN1C1, PLCL1, SH3YL1, TTI1, CLDN10, CLIC5, EMG1, CLDN16, NIP7, TRPV6, SAP30BP, LMNB1, AOX1, ACY3, PARM1, SLC25A44, FAAP100, SLC17A1, NEMP1, GPR180, TNNT2, RGN, TBC1D31, BHMT, WFDC1, EIF4EBP1, ABCA1, UBE2D1, PATJ, SLC13A2, ALDOB, SNRPF, KIF4A, UBE2I, RIPOR3, CNTN1, ANGPTL3, NAA25, STK39, POLR1E, AVEN, NFASC, PAH, DYRK2, DDX11, LAMC1, TMEM268, MAD1L1, SOD1, JPT1, HSPA12A, KXD1, CCM2, CLIP2, CDH9, APOC1, RGS10, EFHD1, AQP1, RIDA, HMX2, PGBD5, NAT10, TLN2, RALY, LMNB2, AFTPH, PLXNA1, PRDX3, EPM2A, PPHLN1, ALDH8A1, ATP1B1, MUC15, GRB14, AURKB, DDX49, FGF1, ZWINT, HADHB, RALA, ALDH9A1, SLC6A13, BCAM, JRKL, ZCCHC2, HDAC6, ACSL1, DPYS, DPEP1, FANCG, MMUT, BFAR, CISH, CTNNBL1, TCEAL3, PKLR, TST, IMPDH1, YARS2, PHLDA3, CHMP1A, ALB, NIN, KIFC3, LIG1, ALDH4A1, SEPTIN9, DPCD, AKAP13, TSPAN8, CYP4A11, MESD, CSNK1D, RPL22L1, ARRB2, NAT8, GOLT1B, TENT5B, SHANK2, DCN, AKR7A3, TTF1, PGPEP1, ECHDC2, LRRC28, MTHFD1L, SLC12A1, TCIM, SLFN13, TP53INP1, UGT3A1, MT1G, TUBA1C, ARHGEF3, GATD3, SAT2, PKN1, FNIP1, CYSTM1, PIPOX, RHNO1, MT1F, CPEB4, TBL2, ZC3HAV1L, ATP6V0A2, ADAMDEC1, PLCXD3, MARCKS, WRAP53, FKBP14, MCM5, ARL6IP6, ABCC6, REEP4, TES, NAA15, SLC26A9, CPN2, FOLR3, ECRG4, TFAP2B, RAP1GAP, C7, RAPGEF3, SLC25A4, SERPINA5, NHERF4, PIGC, PRAG1, BPI, TNFRSF10B, ACO2, HTRA2, CPOX, TBC1D13, SLC13A3, RFC2, BDH2, FAM50A, NARF, DDB2, ADH1B, EYA4, TPP2, ACAD8, PEPD, SLC25A25, TMED9, POP4, G6PC1, GINS2, XPNPEP2, PRKCQ, GPR155, ERCC3, SPNS2, KNTC1, GCDH, KHK, SPTBN2, GOLGA3, CTH, MCM2, SMIM19, CCDC90B, WDR36, DDRGK1, CYFIP2, CTPS2, CENPU, PRSS8, PDE1A, DHRS1, GBF1, NOM1, ABAT, ACAA1, TFPT, SLC7A8, CXCL12, ZCCHC10, TREM2, MFF, ALDH1B1, BACC1, SETD3, RIC8A, AKR7A2, ACSF2, DEPTOR, SELENBP1, A1CF, RFC4, CRYL1, TOPBP1, SLC7A7, ABCD3, SLC25A37, NAP1L2, LSM5, MPC1, FECH, RPL39L, THAP11, CASP3, HSDL2, PSMF1, GABARAPL1, ALS2CL, MASTL, BAZ1B, TRIM8, EPCAM, ZC3HC1, CYP2R1, CCDC43, SLC5A10, TSR1, EAF2, PROZ, SSR4, FXYD4, PDIA4, HAO2, DCTPP1, SLC25A34, DDC, MZT2A, KCMF1, BAZ1A, CDK13, TIGAR, KLKB1, C11orf71, AGMAT, EHHADH, UCK2, CA2, ECI2, FBXO9, ZDHHC18, PLA2G7, ASCC3, SCD, DOC2A, AMDHD1, ASS1, RBMX2, PXDN, ZNF331, KYAT1, ECM2, ASPA, MME, GLYATL1, PPIE, CHFR, POLE3, ATP6V1B2, NOA1

Column: 1471-2105-11-483-S1.XLSX-IV1-Unnamed_9
Genes (761): ADAMDEC1, ATG14, SLC17A2, CCL15, PTPRT, PEX11G, DCUN1D3, SAA4, TCF4, ADGRG7, ASXL2, GPRC5D, PDXDC1, ADGRA3, AGRP, IGFALS, CPAP, RCAN3, PTPRB, TPPP2, EXOC2, FNDC4, KRTCAP3, NUDT1, RNF122, GAMT, RMDN2, SLC8A1, CYTH2, MTHFS, NOCT, ZNF141, TEX13B, SH3GL2, PALLD, TGFBR3, OAS2, DMBT1, BAMBI, SLC1A3, TMEM184C, ZFHX3, OGT, P2RY4, SLC1A1, YES1, IER5, SFTPB, CCL18, HKDC1, FAM163A, NEK3, ELK1, OSTF1, RAB11A, MAGEH1, CSRNP1, RFX5, PLEKHM1, DDX20, PCSK6, ZMAT4, PHYHD1, IDI2, RFXANK, HOXB1, BCAP31, PDE8B, F2, RXFP1, ACADS, CHRM2, AGXT2, TMEM53, SLC39A14, HSD3B2, CTDSP2, APOF, MPC1, SIX2, SYNGR4, EHMT2, LSM2, KEL, RIPK4, ADAP1, CHAC1, HMGB2, CTNNA1, SIGLEC5, GIT2, IFNA21, SLC39A10, MFSD2A, DKKL1, LDLR, UBE2Z, KLK15, TCL1B, PCDHAC2, ADRA1B, PNISR, MAT1A, CCPG1, SFTPC, PIK3R3, ZNF224, MRPS21, ASGR1, RCC2, SEC14L5, MYOZ1, AHNAK2, VAMP1, IL17RA, C1RL, ABCC9, TPSG1, PLA2R1, CPEB3, IFI27L1, CAMK2B, IL1RN, HRH3, PRMT8, ITGA6, MCC, LMCD1, PPP1R35, TSLP, MS4A5, CD34, CA13, PLAAT3, INTS10, ATP13A2, UBC, PSMG3, DCT, PHGDH, ITIH4, LTBP2, ARSF, ATF5, ASCL3, POMT1, EPS8L2, SLC12A6, TRPM8, SLC44A4, SMYD2, BTN2A2, EPAS1, ZNF436, SRF, POLR3A, ADD2, CITED1, RARRES1, PRKAA2, CLSTN1, UTF1, GCH1, KLF11, ARPP19, ZBED5, MT1M, PPL, KDM8, OLFML2B, PABIR2, S100A8, C11orf71, PRG4, SLC9B2, PTS, FSHR, BATF, EEF1AKMT3, PLCL1, S1PR5, PCSK5, ALLC, ADIPOQ, POPDC1, CPN2, CCDC198, RBP7, C1R, CST5, GFRA3, RNPEP, PIK3R5, KRT23, TSNAXIP1, COL4A1, SLC25A47, TOR1A, POLD2, IL1RAP, ANGPT1, SEPTIN8, ACYP1, CCR4, DYNLRB1, CCNL2, ITGAV, NPHS2, PBXIP1, CLRN3, PLCE1, PID1, TJP2, PAX7, WNT16, PIK3C2G, NAGLU, SLITRK6, EEF1A2, INPP5F, DDX27, EYA2, STEAP3, CDC20, PGM1, GATD3, ZNF746, SLC13A2, MAP2K1, MEAF6, TMED8, SLAMF8, MAP3K1, KBTBD11, KRT2, EDEM1, RBKS, CAP1, CLTA, PER2, TPMT, KCNMA1, XKR4, NDUFA3, ABHD6, CSNK1E, HERC6, HAMP, MARCKS, TOLLIP, NISCH, IFI6, CRAT, IL13RA1, TGIF1, ANKRD55, PPARA, GLUL, SCARF1, INHBE, HMOX1, CPOX, MPDU1, ZNF84, DCK, NDC80, CAMK2A, FPGS, RCOR3, CPB1, NDRG1, ZNF766, KRT76, HYAL1, IP6K2, PGCKA1, UBD, ATP1B3, TXN, CDC37L1, OAS3, GPR173, FRMD4B, MPL, CCAR1, ADPRS, PTH1R, CNOT2, VRK1, UHRF2, CSPP1, THRSP, ADGRG3, NTAN1, GYPB, ADK, PCNX2, AKR1B10, CEP68, HBQ1, IARS2, SLC31A2, FAP, SETDB1, PTK2, BARD1, DGAT2, P2RX2, PEX13, ORM2, RASAL2, C8A, P3H4, CHD1L, CYP2C18, PAPSS2, FREM2, SLCO1B3, NCOR1, C10orf67, SFXN1, TAP1, DAXX, DCHS1, NELFE, SPRYD4, SWAP70, OR1G1, LAMC1, S100A12, ZNF446, THY1, PEX3, ITGA10, CNDP1, PLVAP, ITGB3BP, KCTD15, KDM3A, DRAP1, RSPH14, PLPBP, CCL23, PEA15, MST1, INPP5B, APOA4, GCKR, IGBP1, PLA2G12A, TAOK3, NECAP2, MROH7, SHISA5, BCKDK, TPD52L1, DDI1, MUC13, HEXB, CXCL2, SUPT20H, LIG1, PDGFA, NCR2, MAP7, ORM1, DSCC1, SERPINF2, MYBL1, SLC25A37, BAHCC1, PKHD1, KLK11, IL4R, STK24, GRM2, MOS, GJA5, PDIA5, SLC5A4, FIP1L1, VPS13C, FXN, NOS1, TOMM20, C6, SLCO4C1, SEZ6L, LARP6, PLXDC1, DDX46, CD302, FAM151A, RALYL, LGALS3BP, NIPSNAP2, MED17, AGPAT2, PPM1E, ZSCAN9, SLCO1A2, DRD2, DCTN2, SERPINA10, PCDHGA9, CTRB2, PPP1R1A, FAIM, ARAF, GSPT2, OTUD6B, DCLRE1C, FBP2, XPR1, DYNLT5, KIFAP3, DLG5, GCHFR, SLC41A2, SYTL5, YIPF4, YWHAZ, CD177, TMEM35A, PCMT1, RPH3AL, GM2A, P3H2, LYRM1, SNW1, SRPRA, LTA4H, DPP8, ZP2, FGB, SMARCE1, AKAP3, FFAR2, SLC17A7, OR2C1, GOLM1, HHIP, MACROH2A1, THSD4, RAC1, PDCD5, OIT3, TGDS, ALPL, ATOX1, NCAPG, GREM2, RIPK2, DCAF11, BCL3, ST6GAL1, LRRC1, PCNA, DMXL2, TRAF5, CTBS, CDSN, RAB33B, MRO, EZH1, SLC6A16, TEC, MAOA, ADGRE2, LEFTY2, SP100, MFAP3L, NCKAP5, KCNN2, CADM1, FGG, GAD2, SNRPD2, GCAT, CAPRIN1, NAP1L1, UBXN6, PTPN3, NPC1L1, COA6, SREBF1, ZNF16, PPDPF, HMGA1, C6orf120, CLXN, ACAD8, AGL, FTH1, ECHDC2, KRTCAP2, TESC, METTL9, SLC4A1AP, MASP2, ARHGAP20, NAMPT, LIPG, USO1, RAD21, CLTRN, ANXA11, FOXP1, ABHD2, VPS35, DUSP21, SRXN1, IFFO1, OSBPL3, SOX9, SEPTIN6, ENTPD4, AOPEP, MMP8, HAND1, CDKN2A, CFAP251, SZRD1, TYMS, ITIH1, COL15A1, MEFV, BTN2A1, CFI, SFI1, OSER1, EFCAB6, UBE2D3, ADCY1, ITLN1, NR3C2, NFE2L3, SUN2, PRRX2, ALDH4A1, HNRNPA1, SLC43A3, PDZK1IP1, HPX, CACNA1H, MSRB1, EPHB1, ALOXE3, RP9, CUTA, TRIM31, AFF1, SOX4, ABHD10, F9, G6PC2, HLA-A, RHBDF2, MYO7A, TESK2, TSPAN1, PRDX4, PALM2AKAP2, TTPAL, SLC12A7, KIAA0232, VGLL4, ACBD6, ACSBG1, MLYCD, PRG2, TIMD4, GPHN, YWHAG, NTRK3, NAP1L4, C21orf91, ATP6V1C1, OR10J1, SEMA3G, SLC22A14, ABAT, KIAA1549L, GFRA4, ADAM11, PODXL, OR3A1, ATP6V1E1, SGPP1, ITGB3, DOCK9, STMN1, PYGO2, ZXDC, IL6ST, TRIM11, RIT1, RBM39, ACAT1, RAPGEF6, PPP1R12A, AJAP1, EPHB3, NSMAF, SH3BP2, ANPEP, C8B, NRBF2, GMNN, RXRA, DNASE1, BACH2, NELL1, FGF13, GNE, TUG1, TBX15, CD209, DPPA4, FANCC, ART1, PRIMA1, VWF, CNTN3, TTI2, SORT1, INPP5J, CHRNB1, AVPR1A, IVD, DHODH, CBS, ADAMTSL3, DOK6, FGA, TDRD7, EHD4, CARHSP1, FNBP1, KRT4, ZKSCAN7, F8, PRKRIP1, GLDC, GFRA1, TOP6BL, MAN1A1, PHLDB2, CEACAM8, ENTPD1, SYN1, IFNAR1, NNMT, TMPRSS11D, SLC8B1, IK, ASTN2, GCNT2, ABI1, SCGB3A1, BMPER, HP, NUB1, EIF3H, CCDC102B, RBBP7, OSGIN1, KHK, AADAT, CD200, DERA, ARHGEF3, SLC31A1, CLEC4G, PNPLA4, NR2E1, KLRF1, CLIC5, ERC1, PRSS12, SMPD1, ERLIN1, ISG15, FUBP1, ORAI2, DNAJC25, MDK, MVK, COL6A6, MLANA, E2F4, CDH17, PF4, ASGR2, PDCD2, TUBE1, SMCHD1, GLS, RSPO3, FOXD3, KCNH7, RIPOR3, PLAAT5, TRMT11, MCM6, SYT9, RABGAP1L, ZNF34, CSAD, IL19, FLRT3, UBE2D4, RGCC, LENG8, LPA, SIRT2, IGF1, SCPEP1, GABRE, EED, MTUS2, ACP4, KLK8, MINDY3, ADGRG6, TRPS1, OR2B6, ELOVL2, KPLCE, SUB1, COL5A2, YEATS2, STK39, PHF11, GPN3, MX1, CYRIB, DIP2C, OAS1, SLC5A7, PADI3, ISCU, CCBE1, STK40, ACACB, TSPAN9, ADIPOR1, FZD7, PTPRD, HEATR6, CPB2, AZGP1, SEC14L4, IFIT3, KREMEN2, PAX4, ANGPTL6, GPRC5B, LIPC, MACO1, CELA3A

Column: 1471-2105-11-483-S1.XLSX-IV1-Unnamed_13
Genes (783): GIMAP4, INTS8, SPARCL1, DLG3, FGF2, PRX, ANP32E, SMAD6, FBP1, DES, CALHM2, PPIF, GOLM1, ADGRB3, SIDT2, NCF2, TDRD3, RASL12, CD93, MLST8, SLC50A1, SYNM, GAB2, FNBP1, TMEM47, TRPC6, UGGT1, PROS1, RUSC1, POLR3E, MYLK, NARF, C7, CLDN4, PAICS, PMP22, TMEM100, FZD4, SLC6A4, COASY, CDH5, GOT2, NCAPG, WWC3, RBP4, FLI1, PSMB2, SOBP, PTGIR, MFAP4, KLF11, ORC5, PXDC1, SVEP1, F8, MSRA, NEK3, FOXO1, FOXK2, AOX1, HEBP1, SOCS2, FASTKD4, SLIT2, RTN1, SLC37A4, SLC1A4, GGCT, TMEM74B, CYB5R3, MRM2, RRAS, PCLAF, STEAP3, CIAO1, FIRRM, TEK, DKK3, MMP12, HMMR, DNAJA3, CFD, FGD6, HMBOX1, PPP3CB, LHFPL6, PLCE1, N4BP1, SLC19A3, GID8, TBC1D2, HECA, MNDA, CLDN3, SSR4, TRPV2, ABHD11, CALCOCO1, KIF2A, MRPL42, PAFAH1B3, ABCC3, SSR1, TGFBR3, PHLDA2, LTBP4, AGK, DAP, INPP1, FBLN1, DDX56, DIAPH2, CHEK1, SPOCK2, PRMT3, RAD54B, ITM2A, KANK2, SCGB1A1, ID2, ECT2, DLC1, CCNB2, LAMP3, KNTC1, SUGCT, GIMAP6, H2BC9, JPT1, SFTPC, OLFML1, DPAGT1, DUOX1, HEY1, FANCI, HDLBP, F12, SERPING1, IRF8, STK10, LMO2, KCNJ8, LTC4S, SETD3, ECM2, SDF2L1, NUP155, POLD2, HPRT1, VPS72, CAD, HSPA4, NQO1, EFNA4, SPAG5, APOBR, DPEP2, PDLIM2, YIPF1, FXYD1, MYH11, DOCK6, EIF3B, MELK, LRRFIP2, RGS17, TNFAIP1, SNRPC, CCNB1, RAPGEF2, ADAMTS1, NUP62, NDRG2, GRHL2, EXOSC4, MEOX2, NCOA1, ABCA6, LRRC49, SFTPD, DACH1, ASPM, CBX3, CAV2, ATIC, MARCKSL1, CRTAC1, CDC6, TACO1, SCRN1, HSPB8, WFDC1, CD83, MCM4, DAPK1, PLAU, HEY2, CLEC10A, SOX4, HYOU1, ENG, MKI67, PAAF1, ERO1A, KIF15, BCL2L2, CORO2B, SPP1, CNN1, VGLL3, IDH2, FANCF, ARHGEF6, IGF2BP3, FMO2, ODR4, TOP2A, CCN5, LMCD1, CKAP5, SPAG4, TMEM186, ZEB2, SFN, ETF1, SEC13, PLCL2, RAMP2, LAPTM4B, ROBO4, IL11RA, RASSF2, EOGT, LAMC3, RIPOR1, BZW2, NUP42, KIF14, ANGPT1, TNS3, FAM13B, TYROBP, DDR1, MRGBP, MED8, DPP3, CSRP1, GMFG, HMGB3, DOK2, CSF3R, SCG5, TPK1, CCT3, AQP4, MAOB, ABCA8, PRKCH, MYO1F, COL13A1, MBOAT7, RECK, KDM5B, ZBED2, NRN1, PAK1, EGFL7, ENTREP1, AP1M2, PHF11, STAC, FGFR2, MRPL24, AOC3, TLE4, SEC22B, SGPL1, MORC2, CUL7, SPINT2, COL11A1, THBD, AAMDC, LGR4, ADH1B, EIF6, UBFD1, FOXM1, TPPP, ARHGAP29, GPR37, OLFML2A, MCCC2, EHD2, AHCY, SLC5A3, DLG5, ENC1, ITGAL, CP, TRIP13, QKI, MCAM, RAD51AP1, VCAN, TBX2, CDK4, TSR1, MYO1E, P2RY14, DUS4L, TMED9, MRPS34, SRPRB, NIT1, RFTN1, H2AJ, CSTF2, HYAL1, H1-0, MTFR1, PCOLCE2, SCARF1, FAP, IARS1, GADD45B, STXBP6, YKT6, MAGED1, WFS1, LRRC36, SH3BP5, PLLP, DONSON, TNFRSF21, CASKIN2, SPDL1, CLIC5, THY1, TIE1, MCM2, EDNRB, IPO4, ESRP1, LEPR, TTN, MMP1, MAPK13, STK39, ITGA10, LRRN3, GINS1, ID3, STAT5B, PALB2, PALMD, HBB, DSP, UTP25, PDXDC1, COL3A1, SLC39A4, LARP6, NFS1, VAMP5, AIMP2, LMNB2, SDC1, EMCN, SEC14L1, CCT6A, NISCH, CEP43, EIF2B2, FOXN3, ICAM2, CAMK2N1, DCN, SEMA5A, C1GALT1, MAD2L1, AATF, TMEM177, TSPAN7, ORC6, VWA1, LRRC42, PDLIM1, TPBG, KIF1C, SH3GL3, STYXL1, CST1, KIF11, POSTN, TIMP1, DNPH1, E2F8, FXYD6, ADAMTSL3, GDF10, COPB2, WFDC2, ZFP36, EGFL6, NSF, EML1, PODXL, ADAMTS8, MECP2, STX6, C11orf24, PITPNA, PHKA1, ACP6, TYMS, SRPX, SEC61G, ZDHHC4, LCAT, FUT8, KCNK1, SAC3D1, PDIA4, CASP6, FOXF1, B4GALT3, THBS2, SLC15A3, EPRS1, HYAL2, DENND3, CASK, TOP6BL, PPAT, NAPG, RABIF, PDE8B, ACP5, PLOD1, CHN1, STX11, DTX2, CREBL2, NF1, MMRN2, GNG11, FA2H, PIK3C2B, PPP1R15A, GPRC5A, C1orf115, CXCL12, WDR77, NDN, NSUN5, NIPSNAP1, PTPRM, INTS5, COL5A1, POLR2D, MYH10, GPM6B, SLC31A2, LMTK1, RAI2, SRM, SASH1, COMP, APOLD1, MMP11, GFUS, TXNDC5, TNS1, TOX3, HK3, MAN1A2, CDH3, COA1, KL, GTF2IRD1, TMED3, KDELR3, FPR1, TUBG1, TUBA1A, MARCO, CX3CL1, CDC20, FEN1, ADRB2, TOM1L1, SH2B3, BPHL, CYP27A1, DKC1, CX3CR1, KLF4, GFOD1, NDEL1, TPI1, TBL2, HOXA5, PAK6, BET1, KLF2, SCAMP3, GJA4, PTGDS, GAS6, INPP5A, HIGD1B, NME4, CAV1, BUB1B, PLK3, ABHD6, CRABP2, MAP7, SRPX2, ALOX5AP, LSR, TM9SF4, NSD2, PLEKHO2, STAT5A, FOXA1, NME1, ADGRL2, STON1, EIF2AK1, BCKDK, CSNK1D, MRTO4, FKBP3, ATAD2, FBXL5, SLC7A7, CALU, TSPAN6, DKK2, KCNK3, COL1A2, SMARCC1, PTGER4, R3HDM1, FLAD1, VKORC1, FABP4, DNAAF5, FERMT1, ABCG2, SNRK, SFXN1, POLDIP2, STARD13, LGALS8, KRT15, CDKN3, POLE2, IP6K1, MAP3K8, EIF1, PPP3CC, SEC24A, HEG1, SRP54, CDH1, BORA, E2F5, PLOD2, RACGAP1, LRRC15, ANXA3, RRM2, SLC52A2, TRHDE, FAM107A, NCAPG2, SEC61A1, VARS1, MCM7, ERG, VEGFD, MEIS1, CLEC3B, TCF4, HEATR1, DST, MAP4, AVPI1, COL1A1, ZNF146, TMEM140, GMDS, SULT1A1, TNC, GRK5, LAGE3, ANOS1, ARHGEF10, ICMT, COLGALT2, PRKCZ, CEP55, NUP210, FHL2, KAT6A, NDC1, C1QA, NAV3, CDK5, IL33, SERPINB6, EGR2, ST14, UBE2I, METTL1, SMPDL3B, BMP2, TRIM27, PPARG, SNX13, ARHGAP15, PTPN21, SRD5A1, SLC25A13, CEP15, ARAP3, STIL, CCDC68, BDNF, MTCH2, RGCC, GCNT3, SEZ6L2, VSIG4, AGTPBP1, PECAM1, PSMB4, LMOD1, GDF15, SRD5A3, CEACAM1, ANKS1A, PLPP2, KAT2B, F2RL1, ABCA3, A2M, MT1M, XPC, GPER1, ZNF423, ATP10A, LIMS2, PPM1G, ICA1, CYLD, TCF21, IFT88, NR2F6, CRY2, ULK2, GMNN, PLA2G12A, AP1G2, COL10A1, SPINK1, GAPDH, CALCRL, UBE2H, MAP3K3, TRAP1, ETV4, CYB5A, ERGIC3, FIG4, ITIH5, MRPL12, COL5A2, FOXF2, CTNNAL1, TNS2, FGR, HDHD3, MYL9, EZH2, ELF3, ADIPOR2, YTHDF1, TMPRSS4, DLGAP5, JUP, RASGRP2, MAL, TSC22D1, CXCL13, ZCCHC24, DENND2A, GALNT7, TBC1D2B, AHNAK, PIGC, ALG8, GALE, SLCO2A1, ACTL6A, SULF1, SOSTDC1, SOX18, C5AR1, KPNA2, H3-3B, ARHGAP6, EZH1, ADIRF, ACTR5, SLCO3A1, ZWINT, EFEMP1, EMC1, NAT10, GPRASP1, CPOX, GINS2, AP1S1, CEACAM5, NUSAP1, MXRA5, P3H1, RPL39L, IL18R1, RETREG1, CBX7, GGCX, RGL1, ST6GALNAC2, NES, IQSEC1, DOCK4, ACTG2, EMP2, ZDHHC14, GPA33, CENPU, NDC80, SAP18, MAFF, COX7A1, EPAS1, UBA7, TACC3, PRELP, CD52, MTHFD2, ZFPM2, BCHE, PSMB5, SLC14A1, TARS1, GART, PLSCR4, NFYA, KAT2A, SND1, DNAJC12, PRC1, TMEM204, GYG2, CRTC3, ANK2, ACADL, EPHX3, INTS7, MVB12B, PCCB, NPM1, RNASEH2A, RMDN3, C1orf21, RAPGEF4, SIRPA

Column: 1471-2105-11-483-S1.XLSX-IV1-Unnamed_17
Genes (674): F10, LIFR, FXYD5, ARPC1B, WDR88, SPATA25, CLTB, BRSK1, MCUB, C21orf58, PEX26, MICA, INTU, ZBTB41, AQP8, GKAP1, LNPK, HOMEZ, SH3KBP1, ATCAY, FAM217A, CAPN13, SIRT3, ANAPC16, TNFAIP6, MYORG, HOXB7, PDZD4, COTL1, SLC25A34, LGI4, TMEM254, SSTR4, VXN, NEK6, OPN3, PREX2, DRAXIN, PROCA1, DNM1L, ADCYAP1R1, GPR55, KIF14, MFRP, INKA2, WASHC5, CHAC1, CBLB, MRO, TNIP2, NAA16, C16orf78, DCAF1, MESP1, USF1, CIMAP1D, DPP10, MBOAT1, STEAP1, WDFY1, PARP12, BNIP3, DERL3, SLA2, CAMK2N2, R3HDML, PGM2, FTCD, SH3BGR, GORAB, HSD17B3, TSSK6, PLOD2, FFAR1, GJB2, NOP10, TAFA5, IFI30, BCLAF3, NLRP6, ZNF70, CFAP65, COP1, TSPAN33, BTG2, ZNF541, MPP7, DMRTA2, ZNF683, MBD3L1, CDC25B, PARP14, TMEM74, SH2D6, SEL1L, C9orf50, ZDHHC7, KY, RAI14, PRADC1, EPM2A, MMAB, CACNB3, ANKRD60, ALDH1L2, SLC6A16, RMDN2, DRC2, NPEPPS, OBP2B, PIGH, NINJ2, ZDHHC19, FICD, PANX2, ALG14, HMCN2, PPIC, IFI6, HTR6, NLGN2, SGIP1, ANKRD24, RASL10B, CAPZB, PIAS3, SMDT1, CKAP2, GPR62, RPE, NUP93, KIZ, NR3C2, C20orf141, SRL, DIRAS1, SLC6A18, NAPSA, RNF215, IFNW1, RAP2B, UTS2R, ZNF169, DNAJC5G, EXOC1, WIPF3, LRRC8A, PARP9, RAB26, DRC3, BANF1, MED11, TTLL11, KCNA7, SLC17A4, TEKT5, PACSIN1, SMC6, LRRC43, CST4, TMEM132E, MBOAT2, GREM1, SPPL2C, PLEKHA7, CTH, LURAP1, MCM2, USHBP1, ZKSCAN2, TPI1, PNMA1, NUTM1, C17orf67, ANTXR2, UCK1, GAPDH, PRAG1, GGN, SLC25A42, SYNGR1, IL34, CIB3, CNTROB, HLA-F, PRM2, SLC15A4, ACOT9, PNPLA7, TTC9B, GARIN4, DCST1, TPD52L3, SYT9, ADAMTS15, HILPDA, VEZT, RAPH1, ZFP3, STOX1, CIAPIN1, TFDP1, CDK15, SPMIP9, CNIH2, SLC41A1, SYNDIG1L, ZNF81, MXRA5, BTBD10, USF3, RECQL, RIMS4, PGBDF, TMEM256, CTSC, NFAM1, SLC25A45, TMEM266, FUNDC1, LRFN2, GRAMD2B, SHISA2, LMOD2, CAMKK1, VWCE, DCDC2B, COX10, CCKBR, ARPC2, ASPNAT, RPRML, TUBA4A, RBM34, SGSM1, CDH22, GHRH, MICALL2, COQ10A, UMOD, CERS5, OR2L2, MYPN, CNKSR3, ECEL1, PLAAT3, SCP2D1, NIPAL4, KLF14, FNDC7, PELI2, RASA1, ACRBP, MICB, STUM, GLYATL1, RNF145, UPP1, CMTM7, SLC39A5, RHBG, P2RY11, GSX2, SLC4A9, ZNF85, ZNF598, COCH, SDK1, NPM2, CPNE8, SWT1, TBATA, TMOD4, UBE2Z, GNPTAB, TIGD3, SFXN2, PLA2G7, TRIM50, TMEM175, RNF214, PEDS1, KNCN, TRHDE, CLDND2, ARHGAP42, SLC8A3, KLK9, TRARG1, FN1, TFAP2D, H1-7, DCBLD1, SCGB3A2, TP53INP1, IRAG2, KIF20A, CENPF, MYH7, SPEG, SPIN4, PYCARD, ESYT2, FOXG1, OR1F1, ADAMTSL5, IFNLR1, POSTN, OR3A3, SLC30A2, TEX101, PAK5, USP44, LACRT, EVI5L, UBAC2, ZCCHC13, ENO2, RIGI, TPRG1, ADCY7, PLOD3, TMEM25, PPP1R3B, TWIST1, SPRN, HLA-A, PSMA7, RBBP8NL, GJD3, CTTNBP2NL, MPHOSPH6, STAC2, NUDT16, IBA57, NANOS3, TEKTL1, ACSS1, SMC4, ADSS2, ART1, GLS2, NBPF3, MROH8, DNAH10, SPSB4, TIGD1, TUBA1B, GRM4, TPD52L2, SFXN5, WFIKKN1, SLC39A10, PRC1, ZNF425, XKR6, RGN, C2CD4B, TIFA, KLHL31, RSL1D1, MIF, CST9, IER5L, ZNFX1, ZNF510, SMCO1, NXPE1, POC1B, LRTM2, SHISA5, ANGPTL6, RTL8A, PDIA2, ATPAF1, FAM186B, SLC6A17, SLC5A8, SPATA32, GSK3B, LGALS2, IQSEC3, DUSP8, TMSB10, PADI4, HBM, NCEH1, CTSA, SMYD3, DNMT1, PM20D1, CFAP100, LPCAT1, TUBB, MTUS2, CDNF, UROC1, SESTD1, ENTREP1, SMYD1, GNMT, FAM222A, SAT2, C10orf90, TLCD3B, CCDC185, RNF213, HDHD2, CCT3, EPHA8, IQCF6, MTPN, UBA1, LGI3, SIRPD, SIGLEC11, AIFM3, ATOH8, NEU4, SLC43A1, ANKRD30A, ITIH6, MANBAL, DLL4, CALU, C10orf62, REEP1, GPR26, STING1, KIAA1328, COL11A1, SNX22, SLC16A10, RNF133, KRT72, MT1G, POT1, PAX7, RUVBL1, EPDR1, NMNAT3, KCNIP3, COL12A1, QSOX2, FSCB, CBARP, DENND2C, PERM1, MX2, TTN, PLAAT5, SHCBP1, SRARP, CCDC116, ABHD1, ACTR2, LRRC4, GJD4, APOA5, GUK1, SYPL2, PCDHGC5, PRKAG3, HGFAC, CECR2, NOD2, PTTG1, RHCE, WDR38, CARMIL2, TEX35, C6orf163, JKAMP, GABRG2, XTBD1, DISP3, WDR87, RTN4RL2, LCN10, RAB39B, SPDL1, SLC25A15, CYP46A1, TAAR5, FOXR1, GAMT, HOXC6, ZNF71, NDC80, ADAM7, ADGRG5, FAM124A, SCUBE1, AMPD2, CYBC1, GAS2, MARCHF10, DNAAF5, RGS10, DENND2B, ADGRB2, POLR2G, POLR3H, ABCC6, PPP1R13L, PRR32, S100P, AFM, NRSN1, LACTB, BARHL1, ZWINT, TIFAB, ZNF800, SEC11C, LOC728743, F11, MDGA1, KRTDAP, LRFN1, IDNK, SEPTIN12, MYRIP, FOXP2, CNTD1, VGLL2, SLC38A6, ERO1B, PSMD1, DSCAML1, PRR23E, RSPO4, GPR78, SPACA3, C10orf67, LRRC4B, IFI27, GALNT9, PPP2R2D, PLCB1, ZCCHC12, NUCB2, HCN1, ADGRA1, IRF2BP1, EIF4E2, RCC2, DTNA, SAXO4, SLC71A2, MASP2, WDFY2, RPH3AL, OR10A5, ARMC5, OXER1, RFTN1, SACK1C, AMER1, LYLDT1, SCO2, ZGLP1, HSD17B8, ANPEP, HS6ST3, SFTA2, KMT5C, ZNF366, BBX, SULF2, EPSTI1, NUP155, NLRP7, HK1, TRADD, TM2D2, ATP1B3, CDH3, BTD, UCN3, KPNA2, WNK2, AMZ1, IGF2BP3, DNAJB8, NARF, PALB2, EEF1E1, RHOC, ASB11, EGF, CTSB, PLEKHG5, PHOSPHO1, MRAP, PLAAT4, SUN5, FBXO10, P4HA1, FATE1, AMER3, NHS, JPH4, IL20, HTRA3, TMEFF1, EEF1A1, TCEANC2, SH3BGRL3, CCDC110, CELF4, SYT7, PARN, ASB10, GLA, PSMD2, CDH23, FRAT1, NANOS2, GNG3, SLC37A2, SPX, LRRN1, WDR1, HEPACAM, MELK, DPYSL5, ZDHHC5, PPP1R3F, SEZ6, YEATS2, RASL11A, PLIN5, COL26A1, PDCD4, ANKRD13B, CLK3, S100A13, ERBB4, GUCA1C, ATIC, TRPV3, ZNF503, SPACA4, HEMGN, KIF5A, TAP1, PFN1, NPFF, FBXO25, TMEM121B, HEXD, PLPP4, IZUMO2, LMTK1, PCP2, BCL2, RNF149, MYOF, MMD2, GIGYF1, SPAG8, LRRC28, MGAT5B, KCTD1, LMOD3, ABRACL, GABRP, ASIC5, RACGAP1, SLC44A1, SLC16A11, SPATA3, CIMAP1A
